Paper: PMC10944541
Source: Rummagene, which extracts columns of genes from supplementary tables. Genes are given as human symbols even where the study used another organism, and not in the table's order.

Column: 43856_2024_474_MOESM4_ESM.xlsx-Sheet1-Value
Genes (26): IL17C, CCL11, CCL17, IL10, IL5, IL1A, VEGFD, IL3, CCL13, IL6, TSLP, IL17B, VEGFA, IL4, IL7, CCL26, CCL2, IL17D, CCL4, CCL3, IL9, IL2, CCL22, IL17A, IL15, IL13

Column: 43856_2024_474_MOESM5_ESM.xlsx-Sheet1-value; 43856_2024_474_MOESM6_ESM.xlsx-Sheet1-value; 43856_2024_474_MOESM7_ESM.xlsx-Sheet1-Assay; 43856_2024_474_MOESM8_ESM.xlsx-Sheet1-Unnamed_0; 43856_2024_474_MOESM9_ESM.xlsx-Sheet1-Assay; and 1 more
Genes (28): CCL3, VEGFD, CRP, CCL22, IL13, IL2, CCL11, IL7, CCL2, IL17C, IL15, IL17B, IL17D, CCL13, CCL17, IL1A, IL5, TSLP, CXCL10, CCL4, VEGFA, IL17A, IL3, IL4, IL9, IL10, CCL26, IL6

Column: 43856_2024_474_MOESM11_ESM.xlsx-Figure2_data-figure_2_Heatmap_of_median_scaled_biomarker_concentrations_by_sex_F_or_M_and_age_group; 43856_2024_474_MOESM11_ESM.xlsx-Figure3_data-figure_3_Heatmap_of_differences_in_biomarker_concentrations_by_sex_F_or_M_BMI_group_normal_overweight_or_obese_and_age; 43856_2024_474_MOESM11_ESM.xlsx-Figure4_data-figure_4_Heatmap_of_differences_in_biomarker_concentrations_per_sex_F_or_M_age_and_smoking_status_group_smoking_yes_vs_no
Genes (30): PGF, CCL3, IL15, IL4, IL17B, CXCL10, TSLP, IL1A, IL2, IL17D, CCL26, CCL13, IL17A, ICAM1, FGF2, IL6, IL5, IL10, IL7, VEGFD, IL13, IL3, IL9, IL17C, CCL4, CCL22, CCL17, CCL2, CRP, CCL11
